Paper: PMC6327914
Gene lists read by software from the paper's tables and supplementary files (Rummagene). Names were converted to human gene symbols, whatever the organism studied; row order is not kept.

Column: mmc2.xlsx-4TO_siRNATrx1-Gene_names
Caption: Supplementary material Suppl. File 1. Quantitative analysis of proteins relative abundancies in HepG2 cells after several treatments. 4TO_NOS HepG2 cells overexpressing NOS3 and cells transformed with the empty vector (4TO), treated or not with siRNA-Trx1 or siRNA-Grx1 were quantified relative to untreated controls, including 4TO-NOS versus 4TO, using MacxQuant software as described in Materials & Methods. Only proteins with p values ≤ 0.05 and analyzed with at least 2 unique peptides are shown
Genes (6): TSN PAICS SHMT2 TXN PEG10 ANP32B

Column: mmc2.xlsx-4TO_NOS_vs_4TO-Gene_names
Genes (9): AKR1C3 PPM1G ACAT2 ACTBL2 ANP32B CKB RPS15A RPS24 CYB5B
